Paper: PMC11651170 (part 1 of 2)
Gene lists read by software from the paper's tables and supplementary files (Rummagene). Names were converted to human gene symbols, whatever the organism studied; row order is not kept.

Column: pt4c00533_si_002.pdf-0-GeneSymbol
Genes (11): NIBAN3, H2BC18, CHORDC1, H2AC8, GPR183, PTPRM, HSPA1A, GP6, CCR5, PIP5K1C, IGSF1

Column: pt4c00533_si_002.pdf-1-HIST1H2BF
Genes (5): KCNK6, GLI3, ITGB2, DNAJA4, H3C10

Column: pt4c00533_si_002.pdf-3-GPAT3
Genes (8): KRTAP5-2, LCN8, PMFBP1, CRLS1, NOX4, MAOA, HBB, TMEM26

Column: pt4c00533_si_002.pdf-7-SLC22A25
Genes (6): OPRM1, CD44, NEK6, PIK3C3, CDH17, PCYOX1

Column: pt4c00533_si_002.pdf-11-SYT15
Genes (8): ACSS1, RASSF7, SLCO4A1, ANKRD34C, USP28, SEPTIN9, SYT6, FRMD5

Column: pt4c00533_si_002.pdf-12-PLK5
Genes (6): CDC123, GIMAP6, UBE2D3, HEPN1, AHDC1, CLEC4A

Column: pt4c00533_si_002.pdf-13-CEP162
Genes (7): MTUS2, C9orf50, CMTM1, DUSP29, RSPO2, STAT4, HSH2D

Column: pt4c00533_si_002.pdf-14-CBFA2T2
Genes (6): SQLE, IFNGR2, GLRA1, PPP1R27, HDX, ADAM29

Column: pt4c00533_si_002.pdf-15-COL4A3BP
Genes (9): GNAT1, CSTPP1, SLC29A4, CRADD, RUNX1T1, CDH6, MYO16, PTGER3, PSME2

Column: pt4c00533_si_002.pdf-16-EXTL2
Genes (7): MMAA, PDE4C, TRPM4, SCGB3A2, SMAD7, LRCH3, DRC9

Column: pt4c00533_si_002.pdf-17-GRHL3
Genes (8): MAS1L, DTNB, PTPN4, EYA3, EIF2B5, SP6, GNS, NPBWR1

Column: pt4c00533_si_002.pdf-18-CATG0000002
Genes (8): LPO, MADCAM1, TERT, SLC26A6, ACACA, HDAC9, SHISA5, STARD4

Column: pt4c00533_si_002.pdf-19-FGD3
Genes (5): ASTL, OR1J4, TLR6, SPATA31G1, NEK6

Column: pt4c00533_si_002.pdf-20-AMOT
Genes (9): C1orf105, SHBG, ZSCAN10, CELF2, WFDC11, SLC8A3, SEBOX, CSRP1, IKZF4

Column: pt4c00533_si_002.pdf-23-PBX4
Genes (8): TSPAN5, LZTS3, GH1, GUCY1B1, FN3K, SLAMF9, ZNF502, ATAD2

Column: pt4c00533_si_002.pdf-25-RFESD
Genes (6): SUMF1, IL17B, ARHGEF7, BUD31, CCT2, GLB1

Column: pt4c00533_si_002.pdf-26-FOXO3
Genes (6): ADGRA1, GRSF1, IL1R2, C8orf58, SLC25A35, TEDC1

Column: pt4c00533_si_002.pdf-29-ANXA6
Genes (11): FOXF2, FGL1, PSMB11, ANKRD44, AGTRAP, PGAP2, DCX, AMZ2, GHRL, TRIM10, ABHD14B

Column: pt4c00533_si_002.pdf-30-SYTL4
Genes (9): GIPC1, SDCBP2, UIMC1, C19orf47, CYP4A11, TECTB, MICB, ISYNA1, CAND2

Column: pt4c00533_si_002.pdf-35-SLX4IP
Genes (7): PPFIA2, SLC9C1, RAD51B, ZNF593, FBF1, PCSK6, WIPI1

Column: pt4c00533_si_002.pdf-36-GATS
Genes (7): MAX, CA10, ZNF540, BCAS3, NCAM1, ADM2, C2orf42

Column: pt4c00533_si_002.pdf-37-PDE1C
Genes (5): TNFAIP3, DSTN, CMTM2, NRF1, FOXO6

Column: pt4c00533_si_002.pdf-38-RP11-65B7_2
Genes (7): KREMEN2, NEK3, BSCL2, RAB27A, ARSA, CRYBG2, ABO

Column: pt4c00533_si_002.pdf-39-CREB3L2
Genes (5): FGG, PHGDH, SPRR2F, FAM107B, CCPG1

Column: pt4c00533_si_002.pdf-40-TRDN
Genes (6): TTC39B, SACK1A, PRPH, CRYBG2, RASGRP3, BCAS3

Column: pt4c00533_si_002.pdf-41-AKNA
Genes (6): SPRR2D, MYH15, ACSM2B, GABRG1, BEX1, ALDH1L2

Column: pt4c00533_si_002.pdf-43-Gene_name
Genes (38): PRSS8, ZBTB8A, CYFIP2, GABRG1, AKNA, ATF5, ABLIM3, LAMP3, MYH15, GRIK5, SH3TC1, ETS1, SGCG, IL20RB, PRSS1, KLHDC7B, TF, SLC6A9, NUPR1, KCNG1, SERPINC1, OSCAR, SUN3, TMEM154, ANKFN1, SLC22A15, ACSM1, SPACA9, CSTA, RASGRP3, SPRR2D, UNC5B, G0S2, TAC1, S100P, ALDH1L2, ASS1, BEX2

Column: pt4c00533_si_002.pdf-44-PHGDH
Genes (40): HECW2, BEX5, PCK2, TM6SF1, ANXA3, ASNS, PIP5KL1, RGS3, PSAT1, SYNE3, SH3BGR, TTC39B, MEF2B, INHBE, TCP11L2, MARCKS, IZUMO1, GPT2, PEX11G, TRIB3, MLXIPL, MS4A3, CTH, FERMT2, GSDME, MILR1, C3orf80, TKTL1, SCN4A, CCPG1, BCAS3, ADM2, FAM107B, RAB43, SYTL1, LILRA2, COLGALT2, TSC22D3, TPK1, NEBL

Column: pt4c00533_si_002.pdf-45-CDRT4
Genes (40): ARL17A, HSPA5, PAX6, VSIR, SPAG6, TSEN15, BHLHA15, GALM, DERL3, TES, ALOX12, NIBAN1, FICD, SAMD13, CT45A10, TLCD2, SERPINF1, SLC68A1, COL6A3, NHLH1, RWDD2A, DNAJB9, IDNK, WARS1, C6orf52, PRAF2, PTGDS, ISG20, APOL6, CDNF, SERPINB8, SNURF, RAB27A, SH3BP2, SEL1L, TREML2, STC2, GAB2, PABPC1L, ATP2A3

Column: pt4c00533_si_002.pdf-46-FCRLA
Genes (35): GCAT, ITPKA, MUSTN1, SMPDL3B, TYROBP, MOCOS, DEUP1, LGALS9, SFN, UNC5CL, PECR, ARMC12, CLGN, XBP1, COL9A2, CRYBG2, WIPI1, PSPH, MAP6D1, QRICH2, DLX1, COL6A2, SLC7A5, ERICH2, PPM1M, ROGDI, FBXO25, FBXO4, IFT43, ERMARD, ACACB, SLC37A1, SRD5A3, KLHL4, CFD

Column: pt4c00533_si_002.pdf-47-STAR
Genes (38): DNAJC12, C12orf56, SERPINI1, HYOU1, MIA2, PRR16, NMRK1, NEK3, RTN4, UBE2C, RCSD1, RTN4RL2, TNFRSF10B, PYROXD1, C22orf23, ERN1, ALDH2, COL15A1, TCEA1, MAEL, ARG2, CYP2F1, SLC7A11, PTPN22, IDH1, LYRM9, SH3KBP1, GSTO2, ULBP1, IL2RB, CFAP263, AGA, SMIM19, CYP2R1, HAX1, PDCD4, PAX8, TUBA8

Column: pt4c00533_si_002.pdf-48-TLE6
Genes (38): MTHFD2, EIF4EBP1, LONP1, PPM1E, ASCL2, LY96, SLC27A6, OSGIN1, DLX2, MEGF6, CYP4V2, FBXL13, FAM89A, RPL13A, TPH1, CDK2AP2, GFPT1, COX7A2L, PRSS16, DTWD2, TRIM16, SGPP2, PNMA3, HSPA13, SYCE2, SEC11C, SCARF2, TBX15, PRSS54, PRG2, RSL24D1, CRYGS, C11orf65, RUNX2, WDR31, SSR2, RAD9B, ZNF528

Column: pt4c00533_si_002.pdf-49-SLCO1A2
Genes (38): TMEM120B, PARD6A, ZNF396, CCDC148, ST6GALNAC1, ROBO3, MTHFD1L, PCBD2, MYO18B, ODAD4, DERA, EDF1, C10orf95, ISY1-RAB43, AAK1, FRA10AC1, SLC1A4, CALCOCO2, NCOA7, RASIP1, KDF1, GGACT, CPLX1, SUMF2, BMAL1, MAGEB17, MATN1, ADTRP, ANXA1, CLCNKB, SLC31A1, TMEM218, ETFBKMT, PLAAT1, SESN2, ZNF502, SHMT2, CARS1

Column: pt4c00533_si_002.pdf-50-EMID1
Genes (38): TMTC4, CCDC159, YPEL5, AZU1, CORO1A, RIMS3, CCDC28A, RBCK1, CLDN7, IL18, EFHD1, MANF, CFAP58, LZTFL1, FNDC3B, EPHX2, PHKG1, NATD1, FAAH2, FPGT, CTSF, AMIGO3, ARB2A, IFI27, CRYL1, ETFDH, SEMA3B, TTC12, IMMP2L, PHF11, DGCR6, ZNF331, TRAPPC6A, TRPV6, APBB3, PMVK, PYGB, OAS3

Column: pt4c00533_si_002.pdf-51-GLMP
Genes (36): TMEM39A, TMEM254, ALKBH7, PTRH1, BBC3, RBM3, EVI5L, ZNF77, RBM47, SUPT3H, MCEE, CYP2S1, TEX9, TMEM268, SACK1A, SGPL1, VMA22, PPP1R16B, TGM1, ZNF117, VAMP5, CBR4, TXNDC12, ERV3-1, TSLP, NKIRAS2, ZNF333, C1R, TTLL1, SLC37A2, GABPB2, ARHGDIG, SYNE3, OR8G5, MGST2, TAP1

Column: pt4c00533_si_002.pdf-52-SSR1
Genes (42): DNASE2, SDF2L1, FMNL1, CEP41, MYCL, MYDGF, MEIOSIN, AK9, GALC, GSTA4, SLC43A1, PXK, BBIP1, GPR160, HID1, MNX1, PPA2, ASTN2, ALG2, PRKAB2, PTPRH, CDIP1, VMAC, NICN1, ZFAND3, HINT2, PLAAT3, CCER2, TMEM144, MCEMP1, CD40, P4HB, CEBPA, RNF187, DTD1, ERFE, ANAPC16, NCSTN, ZNF717, HINT3, DKKL1, FAM110D

Column: pt4c00533_si_002.pdf-53-WDR45
Genes (40): MICALL1, YARS1, SEC24D, PLP2, HLA-B, FAM229B, TRNAU1AP, BRSK1, FAM174A, SCAND3, TP53INP1, EPRS1, RNF13, ALDH1A1, RAD51B, MKNK2, ZNF493, LRRC69, SPAG16, STX1B, COL4A5, DNAJC19, GTF2IRD2B, HADH, TATDN3, SEC61A1, TMPRSS11F, MAP1B, VEGFA, MFSD2B, GOT1, GTPBP2, GEMIN8, MAN2B2, ERP29, PLD1, DHRS12, IQSEC2, BCAT1, ALPK1

Column: pt4c00533_si_002.pdf-54-MPZL3
Genes (40): ROBO2, EIF2AK3, CLIC4, CCDC163, LGMN, OGT, CKMT1A, CBS, SLC22A23, GHITM, IGSF3, CHRNA10, ETHE1, ACTL8, SPRYD3, RBBP9, IFT20, POU6F1, CEL, ZNF624, SSX3, LYRM1, SOSTDC1, SETD7, FBXW4, GCHFR, FIG4, BCKDHA, IMMP1L, GRB10, CRELD2, DPH6, OSTC, BET1, EPB41L2, UBASH3A, FAM241B, ALX4, LSM11, P2RX1

Column: pt4c00533_si_002.pdf-55-TMED7-TICAM2
Genes (38): CYB561, SLC66A3, ACAA2, TCP11L1, OPLAH, SRPRB, TNFAIP3, CHMP3, SELENOS, NFE2L1, C4orf33, DYNC2LI1, TMEM198, SLC38A1, TRIM26, IGBP1, HLA-DOB, SGK3, MAN1B1, IL23A, TSLIG3C, SEC61B, PRSS57, ZFAND1, RIBC1, CANX, RTBDN, DDOST, RUNX1, CCDC167, TCTA, RHBDD1, SLC7A1, HEBP1, PIGP, CSF2RB, FUCA1, COMMD8

Column: pt4c00533_si_002.pdf-56-GRHL1
Genes (36): MAP2K5, BBS1, ING4, SNX10, AGBL5, CRYBA4, TPD52L1, CHRNB1, OR51B5, HSPA9, IMPACT, TMEM80, S100A11, RCAN1, ZNF296, HSCB, SFXN2, MORN1, PPOX, STAC3, PEX2, CLIP1, MAGOHB, PYCR1, SLC9A8, CD55, CEP164, PGM3, TCTN1, NSMCE1, EIF1, SENP8, PREPL, CHMP4C, MANSC1, COG3

Column: pt4c00533_si_002.pdf-57-CALCOCO1
Genes (40): CES3, NPDC1, ZNF277, SFXN4, TMED10, RNF170, HM13, ZBTB49, NBR1, DERL2, ITPR1, ERBB3, ATG13, HERPUD1, ASCC1, KCNN1, SEL1L3, ZNF432, UFM1, CMPK2, BKGD, DNAJB11, CD37, CARD9, CHURC1-FNTB, STIMATE, AP4S1, SIGLEC6, GYG2, ZNF501, ZNF345, TSSK6, MND1, CCDC97, LCA5L, IGF1, TUBE1, ZNF280D, CYLD, SLC35F6

Column: pt4c00533_si_002.pdf-58-LINC00493
Genes (38): POC1A, STPG1, RUFY3, AKR1A1, RAB6A, PTPRC, SDC3, XRCC4, VHL, SERPINB6, SPA17, GFI1, PPIB, BCLAF3, RTN3, HAPLN2, PGLS, AARSD1, THTPA, WDR41, ALG14, NEDD4, ZNF33B, MINDY1, PVR, PCDH9, CRPPA, TATDN1, P2RX4, TMEM128, PDIA4, NFYB, SEMA4C, AKTIP, NOP53, TP53I3, ESYT1, MAPK7

Column: pt4c00533_si_002.pdf-59-IRAK1BP1
Genes (44): FLNC, LMF1, AMT, ZNF841, CPEB3, IFTAP, GOLIM4, PXYLP1, SPTBN2, BATF3, CTNNA1, DNAJC3, GET1, ZSCAN2, TRIQK, DCAF11, SMCO4, MAP7, TCAP, RPL10, ECI1, STX5, TRAM1, EIF4E3, PMM1, ADAM9, MNS1, SYF2, ZNF44, RABL2A, ECE1, N4BP2, DOCK8, COMT, ZNF738, ABTB1, BTBD8, LVRN, RNF185, RPL41, HYKK, ST3GAL5, OGDHL, FCSK

Column: pt4c00533_si_002.pdf-60-RPL10A
Genes (39): YIPF4, NMNAT1, TMX4, HSD17B8, C11orf24, SSR3, ALOX5, BTF3L4, LMNTD2, TMEM247, CDPF1, GAA, SPATA7, KLHL24, SLC16A9, UFC1, COPG1, SPATA24, CCNB1IP1, DCTN3, INPP5K, SLC41A3, TMBIM4, SLC39A3, NUCB2, SLC33A1, XPNPEP1, EVC, SIAE, GBA1, EEF1E1, NRROS, DHX40, SEC63, MMP15, ACADS, DIRAS3, C12orf60, PELI2

Column: pt4c00533_si_002.pdf-61-RAB4B
Genes (36): RPLP0, ERO1B, BRCA1, ACOX3, COPZ1, CDKN2D, ZNF362, ZNF223, ARRDC4, PPDPFL, SLC27A2, BCL9, NELFE, PCBD1, FAM234B, C9orf85, IARS1, MCM5, FUT1, DRC4, BLOC1S3, PANX2, AKR1B1, DECR2, GMPPA, CSAD, METTL18, HMGCL, RTL8A, ACVR2B, STRBP, NABP2, CHPF, SEC23B, LRRC8D, SIL1

Column: pt4c00533_si_002.pdf-62-YPEL3
Genes (43): PCLAF, TSPAN9, SEC11A, MRRF, CREG1, VDR, MED30, B3GALNT1, UBXN2B, SLC3A2, C8orf88, ANKH, ALKBH3, AGO4, TCN1, MT1X, C1orf162, UBXN1, ARHGAP28, NUDT13, PCDH1, LONRF1, MBNL2, DGCR6L, SPAG1, OS9, PRKACB, TMEM8B, COQ4, ZNF169, SETMAR, ANKRD33B, LMTK3, LRRC23, PRR11, HGSNAT, UFL1, PBXIP1, JMY, NINJ1, CILK1, SORBS3, GDAP1

Column: pt4c00533_si_002.pdf-63-MVB12A
Genes (40): MIGA1, RPL3, HECTD2, ATP6V1E2, ABITRAM, WASHC3, RHOF, DCPS, EDEM1, ARF5, YBX3, WWP2, GOLGA6L9, TMEM106B, ZDHHC4, GLTP, SDR42E1, ATF6B, SLC4A5, EXOSC1, IFITM1, IFI35, LAMTOR2, SUCLG2, TMEM258, KIF5A, FIS1, LETMD1, PDE4DIP, HSD17B11, NUDT4, SCN9A, STK40, ANP32B, NEB, RPS12, H6PD, ZNF350, NBAS, GABARAP

Column: pt4c00533_si_002.pdf-64-Sep-01
Genes (38): RAB32, EPCAM, LEKR1, POU6F2, CNIH1, TVP23C, PPM1N, DYM, EIF3D, LMO2, AIFM1, ZNF16, LSM8, MRAS, SLC16A3, TIMM17B, TBC1D19, BCL7A, NUP62CL, COMMD3, EEF1A1, FMR1NB, NLGN3, RBM45, PDP1, DST, SERP1, EIF3E, MORN4, CBY1, EXOC4, PRPSAP1, DYRK1B, STX8, PLGRKT, STMN1, ZDHHC24, SNX5

Column: pt4c00533_si_002.pdf-65-EIF4B
Genes (41): PABIR3, GBA3, TSN, ANKRD11, NCAM2, TMEM9, KHK, ZNF789, H2AZ1, GTF2H3, DNAL4, FNDC3A, FAM24B, ZNF674, VIPAS39, CENPH, MAP1LC3B, PSENEN, TDRKH, STRADB, PARD3B, TRIP4, HAUS4, PNPLA4, DAZAP1, RNF181, DPH5, NQO2, WBP1, TNFRSF8, LRRC27, DHRS1, TSPO, CFAP68, EIF3F, ZNF57, GRK3, CHMP4A, VCPKMT, RCHY1, LACTB2

Column: pt4c00533_si_002.pdf-66-RINL
Genes (43): LTK, CPAP, ZNF329, NHLRC3, RFT1, TSNARE1, HECA, ZNF140, UBXN10, EIF3L, RDM1, FAM111A, SLC39A13, USP3, TADA2A, ZNF582, TBCA, SMPD3, TMEM156, RMI2, CCN1, TMEM222, CAMLG, GP1BA, MZT1, ADPRM, DPYSL2, RSU1, UBXN11, IFT70A, ACY1, LARGE2, GMPPB, ANKEF1, RPL18A, SEC61G, RPL7, CRYZL1, IFIT3, ITM2A, CMC1, TTC7B, HACD2

Column: pt4c00533_si_002.pdf-67-SIX5
Genes (39): VAMP2, HDAC5, SEMA4A, PLRG1, BDH2, PLEKHM3, KLC4, BBOF1, DDX49, CDK5RAP3, MTMR14, HOXC8, ZNF429, RBL1, SLC26A2, HNMT, DCTN2, CCNO, NOTUM, QSOX2, GABPB1, RPS6KA5, BEX4, GTF2IRD2, ZNF585A, RFX3, DYNC2I2, C16orf46, AJM1, WDFY1, SCAI, PGAP3, ERLEC1, MAP10, STING1, CLCF1, CA5B, KIF9, TCEA2

Column: pt4c00533_si_002.pdf-68-EEF1B2
Genes (42): HIP1, IFT22, ZNF671, AHSP, HAGH, TMSB4X, IFITM2, ZNF25, TMBIM6, ZC3H12A, HNRNPA1, ATG4A, CBX4, ARPC1A, CCDC90B, LYPLAL1, HMGN5, GINM1, GMDS, MASP2, TSPAN32, TTC19, CAPNS1, PPCS, KCNQ4, MECR, NDUFA5, DHRS7, THAP5, ENTPD6, ODAD1, PPIL3, IRAK4, MGAT5, ZNF487, TXNDC11, ABRAXAS1, GOLT1B, ZNF554, CCDC7, ARHGEF2, TCEAL8

Column: pt4c00533_si_002.pdf-69-NKAPP1
Genes (41): RPA3, TM7SF3, ANTXR2, JMJD7, TMEM101, MAPK11, SURF1, BAIAP2L1, PSME1, DSG2, CDC45, MISO1, DHFR2, ARMCX6, NOL3, VKORC1, SELENOH, LMAN2, CEBPG, GFI1B, ZC3H8, ACOT13, XPOT, NT5DC1, CD99L2, KCTD7, ZNF555, TAF9B, TCF15, SOS2, MTDH, SRI, PIK3CB, NUB1, ZFYVE26, SLC35D2, CHCHD5, POLR1D, MCFD2, EOGT, TCTN2

Column: pt4c00533_si_002.pdf-70-ZNF490
Genes (42): LMO4, ATF6, ITGB3BP, HDDC3, SLC25A26, TRMT10B, CPQ, SDSL, RMDN1, DMD, NDRG1, FHIT, OGFOD2, NPL, PRDM9, NFU1, GPR68, ATPSCKMT, PLA2G6, E2F2, C3orf62, ZNF792, EPPK1, ICA1, RPL23, RPLP1, SCARF1, SERINC3, KCNJ11, MYL5, LEPR, ZNF521, RPL39L, NTAQ1, ARHGAP19, UBE2J1, ACBD4, RABEP2, NONO, CCZ1, DCP1B, NRBP2

Column: pt4c00533_si_002.pdf-71-PPP1R26-AS1
Genes (41): PIGK, TXK, C12orf57, SLU7, DYNLT3, DCHS2, MSH5, SOCS3, CHRM3, MANEAL, HEXA, WASHC5, SNIP1, BIN1, TPRG1L, BTK, USP31, ZNF736, BCOR, MAX, DUS4L, TECPR1, NR1D2, NAGPA, TRMT10A, HNRNPLL, CREB3L2, DLK1, NLE1, RTL6, BCL3, SLC35B1, ZMAT5, VPS36, CBX7, CAP1, HLCS, ISCU, SLC10A7, NADSYN1, CENPU

Column: pt4c00533_si_002.pdf-72-NUDT7
Genes (42): ALG5, RPS9, KIF21B, AKAP7, ALDH6A1, ADCK2, TMEM214, EXOSC5, SYNC, IRF1, TOM1L1, CCDC22, VAMP4, NEK4, TAF15, ADGRD1, EXOC6B, ZNF688, HVCN1, CNPPD1, RWDD3, TTC31, ASH2L, RXYLT1, SRSF6, TMCO4, ZNF573, BICRAL, ZNF707, LCP2, RCC2, EXOSC8, CCDC57, PLAG1, MYL12B, ANKRD46, WAS, ETV1, ZNF250, GYPE, SCRN3, FDXR

Column: pt4c00533_si_002.pdf-73-ERLIN2
Genes (42): CNTNAP1, ZNF100, SZT2, UBXN8, NFKBID, SLC1A5, SETD1B, TOMM20, SLC67A1, FCGR2A, SRP72, SLC38A10, ECHDC1, PICK1, TMEM141, MSTO1, RESF1, TMED7, TTC23, SH3YL1, RPS24, GYPA, HMGA1, RPS3, EEF1G, PAFAH2, PHB2, MARF1, NT5M, RHEBL1, TRPC4AP, STT3A, B3GALT1, WDR81, PDIA5, SOX6, ERI2, TANK, SYT5, ZNF713, MAPK3, WBP2

Column: pt4c00533_si_002.pdf-74-A1BG
Genes (42): EIF2A, FBXO48, CRAT, GPCPD1, FMNL3, NDUFS2, COQ8A, OXCT1, SLC30A9, QTGAL, IPO5, COCH, BCL7C, CYB5R1, NBDY, CDKN1C, BORCS7, AGAP5, MRC2, EEF2, YIF1B, SND1, TOM1, WDR54, LCP1, NRM, R3HDM2, TMEM175, ZNF417, ARFGAP2, TRIOBP, EIF3H, ZNF443, RPL23A, MYL12A, MGAT2, BACC1, CRADD, NECAB1, RIMKLB, DHFR, KCTD15

Column: pt4c00533_si_002.pdf-75-BBS4
Genes (40): ARHGAP33, TSPAN13, ACSL1, SUCO, KIF3B, TFAP4, LRRC56, VPS29, RGS5, PLSCR1, SRF, SCPEP1, ZDHHC12, TBC1D22A, SNX6, AGPS, CD80, RPSA2, MLH1, TM9SF1, TPRKB, RGS10, PLTP, HBP1, ATL3, MRE11, FHAD1, FAM32A, RALA, DLG3, MOV10, FHIP2A, DNAJC7, CNIH4, ADAM17, FUS, PPCDC, ACBD5, TXNDC15, ZNF655

Column: pt4c00533_si_002.pdf-76-LINC01547
Genes (41): RPL34, FAM241A, CYB561D1, PRNP, USF3, ICAM4, CHMP2B, CXCL11, IFI16, TMEM41B, CKS1B, ATP6AP2, COMMD7, SPCS2, CASP7, CTSD, RNF44, PIGX, XIAP, FAM114A2, NADK2, TMEM205, RCBTB1, SSR4, GALNT12, RBBP4, UFSP2, MAGEA8, SPPL2A, NMT2, RCOR3, PLPBP, NUDT12, KLF10, U2AF1L4, ACCS, PDIA3, STAT5B, VPS41, SHC1, CIRBP

Column: pt4c00533_si_002.pdf-77-SLC11A2
Genes (40): CDR2, IL18R1, RRM2, FLYWCH2, CYTH2, HMGB3, SLC39A8, FXR1, WDFY2, ENTPD5, TMEM219, VPS45, YIPF1, DYNLT2B, NSA2, NT5C, PARP11, RPL5, CSRP1, ARFGAP3, OPHN1, RPS6, IRAG2, LPGAT1, EZH2, MED10, CA11, RPS7, USP30, VPS33A, EXT1, MAPRE3, EMC2, KIF13B, VAT1, MIPEP, NME7, B4GALT1, RPS27, ATP6V1H

Column: pt4c00533_si_002.pdf-78-SPSB3
Genes (45): EFCAB11, UBXN4, ZNF253, ZBTB39, GLCE, ZNF791, BRWD1, HMGB2, INPP5A, ZNF678, MON1B, CUX1, ATOSB, PEX16, MSL3, RPL29, LCLAT1, ZNHIT1, TIPRL, STMP1, RPL6, PARP14, PACRGL, HEMK1, PLD6, PREB, RPS20, LNX1, TPM1, STXBP5, ARL5A, RPGR, ZDHHC2, DNPH1, RPS14, RPL9, TOM1L2, SPCS3, SAMD10, PPP1R7, DRAM2, ZFHX4, PKP3, ZNF442, FKBP8

Column: pt4c00533_si_002.pdf-79-PIM3
Genes (44): BMX, SMIM29, CUEDC1, ZNF862, SSX1, ZNF227, TCEAL1, RPSA, KLHL36, SAMTOR, KIZ, ZNF583, EEF1D, R3HDM4, MTFR2, ZNF32, ZNF2, POLR1E, ATP6V1G1, ETFRF1, CCRL2, APOBR, UBC, ZNF696, KXD1, DUT, PRIM1, GRK2, RPL4, DECR1, SPI1, AP1S2, HACL1, SLC29A3, ZNF230, LIPT1, RPL13, MRPL45, HDHD2, SP2, TMED2, ZIC5, SLC30A1, GRN

Column: pt4c00533_si_002.pdf-80-CDC42EP1
Genes (42): AVL9, PARP15, TOR2A, LNPEP, SRA1, SNX8, IKBKE, PIGH, NFKB2, ABHD8, SLC2A11, SLC25A14, PRKAG1, BCLAF1, PIK3C2B, ZFP62, ESD, TPM4, CTNNBIP1, ZMAT2, PSIP1, SLC26A11, MRPL48, ANXA11, CYBB, ICAM1, SYK, UNC50, PRDX5, MBOAT1, VPS28, VANGL2, SLC38A9, TNNI3, RACK1, ZNF300, CORO7, SHCBP1, TBL1X, ZNF850, YIPF3, MBTPS2

Column: pt4c00533_si_002.pdf-81-CREBL2
Genes (45): SHARPIN, SLC25A16, ATP5F1D, RPL17, ITGB1, LYPLA1, TGFBR1, OSGEP, TIPIN, BLTP3A, HOXB8, SFR1, NBPF15, ZNF18, GGCT, PPP2R5C, CFAP251, FCF1, GSTM4, HDAC6, EIF3J, USP54, CCNG2, SERTAD3, H3-3B, FBF1, TMEM267, PDIA6, SPEG, RPS3A, ABHD11, TXN2, HSF4, RECQL, POLD4, SCRN2, CYB5R4, AAMDC, WDR5B, DNAJC10, LIG3, BCL2L11, GJD3, HEBP2, DNTTIP1

Column: pt4c00533_si_002.pdf-82-FAM53B
Genes (41): RCN1, MTMR9, ALG10B, TESMIN, STIM1, NKAP, TRMT2B, SRSF7, RPL37, LIN52, NARS1, NRSN2, MYCBP, GMPR2, PFDN4, EIF2S3, POP4, CCNDBP1, NUS1, IFITM3, C11orf21, CHCHD2, CTDSP1, N4BP2L2, ZNF519, ZNF746, DSC2, ZC3H7A, TRIM35, DLD, DHRS11, RPL12, SNAI3, RPL36A, RUSF1, SVBP, NTPCR, GCLC, FAM76A, RPL30, POLR2G

Column: pt4c00533_si_002.pdf-83-CHURC1
Genes (43): FRS3, PIP4K2C, TWF2, FBXL20, LAMB3, KDELR2, ZNF311, HSP90B1, LMBR1L, SAGE1, BABAM2, ZNF268, MBTD1, TPM3, MCOLN1, NRARP, PER2, IL17RA, GSTZ1, JOSD2, GYPC, PTTG1IP, ELP4, RPL36, ZNF558, ANAPC13, EEF2K, FBXL16, MAFF, PIH1D1, LSM5, PEX7, SMOX, PRPF18, SNX3, HACL2, NAIF1, EPB41, ENKD1, SPIN3, CMSS1, ANKRD27, SNX18

Column: pt4c00533_si_002.pdf-84-KCTD18
Genes (41): SMDT1, CCZ1B, OSBP, PRKCSH, H2AZ2, RPL7A, WWOX, RIDA, NRAS, AHCY, CDT1, DNAJB12, PIGA, UBE2E1, PLBD1, ZNF222, SCMH1, MORN2, ZFAND2B, BTBD9, GPRASP3, HPF1, MAP4K2, HOXB7, RPL32, EAPP, KMT5A, TBK1, CDC16, SDCCAG8, IGSF8, ARHGAP4, PMPCB, RFX2, KSR1, MRPS33, DUSP7, SPG11, EIF3M, SERPINH1, RENBP

Column: pt4c00533_si_002.pdf-85-RBM43
Genes (42): RHBDD3, THEM4, RPS16, C4orf46, TRIM25, FAM76B, RAD21, ZNF778, RPS18, ZFAND2A, BAD, IK, USE1, GLRX2, GMEB2, TGM2, SLC39A14, RPL18, ACTMAP, GRAP2, LCMT1, SHLD1, TPCN2, CEP120, RPL24, CCM2, AKIP1, DBNDD2, RNF41, GABARAPL2, KLHDC8B, ATXN7L1, GOLGA7, SFT2D2, DAP, KDM6B, FANCD2, NMRAL1, PABPC1, YIF1A, LSM6, C8orf58

Column: pt4c00533_si_002.pdf-86-CCT6B
Genes (41): COG4, WDR83OS, FAM3C, ZNF559, CCDC152, BRCC3, MIEF2, ZNF546, CLCN3, GXYLT1, HSPBP1, MYH9, CCND2, HS1BP3, COA8, SRPRA, COPA, ZNF595, FLNB, RTCA, TBC1D20, TMED5, MYLK3, PRDM4, TMEM94, ZNF564, PLK3, SLC30A5, RPS25, CHIC1, LRRC28, POGLUT1, ACTR10, CNNM2, ERH, CPLANE2, NUDT2, ENGASE, SMC3, SARAF, GDI2

Column: pt4c00533_si_002.pdf-87-KLHL42
Genes (44): ZNF616, ZNF319, TNKS, CDC6, NDUFAF1, ACTR2, TNFRSF1A, TAF4B, CNTRL, CDADC1, MRPS21, FAR1, VPS26B, THOC7, NPM3, TEX30, COMMD5, CLPP, HADHA, IVD, ZCRB1, ATG7, BTF3, LANCL1, MAGOH, GOLPH3L, EIF2S2, BCAP29, CEP162, HNRNPU, C17orf75, HEY1, POLR2I, GNS, THG1L, PCSK4, KATNB1, RAD51, SELENOK, ZNF197, DICER1, SIRT5, C8orf33, FYN

Column: pt4c00533_si_002.pdf-88-C22orf34
Genes (44): PIR, CDK7, PNPLA8, GAPDH, DDX6, RRBP1, ZNF367, KDM4A, HDDC2, EFHC1, ATF4, MARK4, PCSK6, ZNF304, LYSMD3, ING3, NT5C2, RPP25, ACTR3, NPM1, BRD4, PIGN, MMADHC, FBXO42, PRRT1, ERGIC3, TSG101, MAFG, MYADM, PKN1, FBXL17, FARS2, UNC93B1, TSR2, STK11, ATP5MC1, RABL3, RASA2, DSN1, DERL1, PDK1, KIFAP3, FAM171A1, MTHFR

Column: pt4c00533_si_002.pdf-89-HMGB1
Genes (43): VRK2, ARMCX3, ZNF764, MMGT1, UBN2, VPS51, RHOQ, CFDP1, RBM18, HTATIP2, GANAB, BRME1, PTGFRN, PTPRJ, HAUS5, VWA5A, GORAB, VPS52, COA5, ALG9, TACC1, JDP2, RAB11B, ZNF543, SYP, DEPDC4, ZNF136, UBE2F, CHMP2A, SURF4, RPS6KL1, FANCF, ACSL3, ABHD14B, GFUS, PSME3IP1, ERO1A, GORASP2, RPS13, HPGD, SMAP1, IFT52, COMMD6

Column: pt4c00533_si_002.pdf-90-MTM1
Genes (41): UTP14C, RASSF1, EOLA1, SLC39A6, ZNF358, ELAC1, VRK3, TEF, ZKSCAN1, RNPEP, JUNB, EXTL3, WWC3, ZNF786, MPND, ZNF101, LRRC41, SP110, ACE, SH3GL3, CCDC47, BECN1, NIPAL3, TRIM66, ZNF397, ASL, MAU2, XTBD1, FGFBP3, TMEM160, C2CD2L, ABHD16A, PDLIM1, ZNF708, GIN1, RPL15, MNT, COMMD9, DGKE, CHPT1, NVL

Column: pt4c00533_si_002.pdf-91-ACAP2
Genes (42): ENOSF1, PIN1, SEC24C, C1orf50, MCUB, KMT5B, TMEM18, GP1BB, OMA1, ARF1, EIF2D, CLN5, RBMX2, EDEM2, DCAF4, MCM7, KBTBD6, NSUN3, SCAPER, ZNF699, CTF1, GCC2, SLC25A28, ALG6, RPL35A, FNIP1, RPL28, TMEM209, PCGF5, ZNF138, CMTM3, ZNF449, PTP4A1, GRIPAP1, ACADM, SPN, ESCO1, KIAA0232, STOML1, ETV5, GOLGA2, ARCN1

Column: pt4c00533_si_002.pdf-92-APPL2
Genes (42): TESK1, RBP5, MRPL58, ECHDC3, SHPK, SF3A2, TXNRD1, TMOD3, ZNF550, FNBP1, BLOC1S1, HAT1, GTF3C6, TNFAIP8, PACSIN2, NOL12, UCHL5, FOXO4, SUMF1, ZFP90, CHLSN, C19orf12, ELMOD3, MCTS1, SNX4, WASHC1, C7orf25, GNPTG, RAD51C, MRPL24, GIGYF1, PTPDC1, CYB5R2, ARL2, ITM2B, ARHGAP24, ZNF292, HSDL2, IMPDH2, TRAPPC11, RFXANK, PSAP

Column: pt4c00533_si_002.pdf-93-SLC37A4
Genes (43): ZNF226, TMEM14C, CDCA4, IFT56, SMPD2, ACTG1, GOLGA1, PPP4R3B, CENPM, ZNF28, ZNF428, RBIS, STAT5A, GSTK1, MAGT1, CREM, ZNF239, E2F8, ZRANB1, ZNF566, POLR3B, ABO, PLPP6, ARL15, AJUBA, ARL2BP, COX18, SMARCAD1, ZCCHC7, TMCO1, DNAJC24, PIN4, CALB1, OLA1, RPS2, DENR, ANKMY2, AZI2, FOSL1, SHISA9, TMF1, HAUS1, HLA-E

Column: pt4c00533_si_002.pdf-94-SKAP2
Genes (42): LMBRD2, RPL22, DTX2, RPL19, PLEKHJ1, WDFY3, INKA1, BRD7, DET1, QSOX1, DTX3L, PDAP1, RPL31, TEPSIN, NFXL1, GPR180, PMS2, ST3GAL1, UBE2H, MIS12, ANKRD13A, KDM7A, RMP64, UCK1, TDRD3, MTIF2, PCNP, ANKRD9, CFAP210, FAHD2B, NOD1, MRPS35, ZDHHC21, USP44, SLC43A2, CAPN10, ARMC10, TBC1D31, DHPS, RPL39, AKR1E2, HNRNPF

Column: pt4c00533_si_002.pdf-95-RPLP2
Genes (42): RNF145, ASAH1, FAAP24, ZNF84, PHPT1, SEPHS1, IL10RB, TRIM38, DUSP22, YIPF5, ORAI3, SKA2, THOC5, ANP32E, UBE2B, NISCH, CFH, TIMCC, RPS5, SHROOM1, TDRD7, ZSCAN31, FIBP, PIP4P1, TARS1, TPMT, IQGAP3, HIKESHI, RNASEH2B, AFG1L, RBM34, USO1, ECSIT, TXNDC5, GNAS, LZIC, RPN2, GPD1L, METTL9, SIN3A, ZNF813, TRMT6

Column: pt4c00533_si_002.pdf-96-IRAK1
Genes (42): MAP2K2, R3HCC1, MSRB2, IQGAP1, ZSWIM8, RPL8, FAM185A, SPC25, STAT2, EZH1, TMED9, RNF20, SF3B6, ZNF883, RPS11, SMPD1, RWDD2B, PCF11, AGGF1, SMARCC2, CHRNA5, ULK1, SLC16A1, RRM2B, GPAM, AGER, CYP20A1, SSBP1, ECH1, CALM2, CDIPT, CHP1, CDC14B, PLEKHA8, UGT8, MIB1, AGPAT5, PI4K2B, PRELID3A, HBQ1, CCDC25, TUSC3

Column: pt4c00533_si_002.pdf-97-ZNF33A
Genes (43): NOA1, MRPL11, C21orf58, PLCL1, CCDC92, HPCAL1, FLOT2, EXOG, ZNF627, SOX18, TDP2, PHYH, TMEM134, ZNF830, APPL1, CPSF3, TRAPPC2, PSMD10, APH1B, DNAJA3, ACO2, LRRFIP2, MTMR12, FAR2, MACO1, NFIA, NAB2, CLIC1, RBM20, YWHAB, RFC2, CYSTM1, MTO1, LPIN3, FAM184A, FAM204A, POLM, CCDC50, FKTN, RHBDD2, ITSN2, FANCC, ZNF441

Column: pt4c00533_si_002.pdf-98-SAP18
Genes (43): TANGO6, ZNF551, PGRMC1, TMEM186, ZNF395, AIMP1, ATF7IP2, RIOK2, TMEM116, NDST2, FANCE, TINF2, RPS6KB2, IER3, SKA1, GSS, ARL8B, RNASEH1, MZT2A, TSPYL2, ARL1, ECHS1, CRBN, FLOT1, KATNIP, MICAL2, SMIM11, ALS2, OSTF1, GATA2, RABGGTA, NDFIP1, RPS15A, RTRAF, PPP1R26, CLTB, NXT2, CASP8AP2, SLC27A5, ZFP36, GPALPP1, RBAK, RPS29

Column: pt4c00533_si_002.pdf-99-MOCS1
Genes (43): VPS35, CIB2, SYNGR3, HNRNPA1L2, LMAN1, HDGFL3, JADE1, POLR2K, C5orf22, RNF38, BSG, TNNT1, B4GALT3, ADSS2, CWC25, ATG12, ST3GAL3, INVS, NENF, STX10, TRAK2, PYCR2, NELFCD, RCN2, CKAP2L, KDELR1, EPAS1, WRAP73, TRIM21, ARID1A, RBM10, CAND2, MMP24OS, ARMCX5, LSM4, PTBP3, COPS7A, C16orf95, TAB3, PPP1R18, RNPEPL1, TRAPPC9, AP3B1

Column: pt4c00533_si_002.pdf-100-CEP57
Genes (44): ALG10, ZNF641, MOSPD1, ABCB10, KCTD11, NACA, AMN1, EIF4H, FKBP2, ARL8A, SRP54, IFT172, TMEM192, TMEM127, ARL6IP6, PIGM, POLI, AP1M1, GRHPR, GTF2H5, PSMA1, MTHFSD, LAPTM4B, RPS28, MGAT1, CFAP20, ELOVL7, TCTN3, APOL1, PRKCQ, ATP6AP1, HNRNPUL1, TMPO, FHIP1B, SH3BGRL, ZNF212, YME1L1, RNF144A, EIF4A1, TAX1BP1, RPS10, ATP5PO, CENPL, MAN2B1

Column: pt4c00533_si_002.pdf-101-RPL27A
Genes (43): DDT, RP2, MYD88, FUBP1, GPN2, ZNF26, TTC33, SLC25A13, PISD, C17orf58, PAQR3, ATPAF1, DHRS13, CEP104, SMARCA2, MRPL37, SMIM20, TRAPPC4, ZNF548, PKNOX1, ABHD3, KDSR, AMZ2, SUMO1, SELENON, WDR91, AP2A1, PRKAB1, COMMD4, ZNF784, RAP1GDS1, MLEC, KRABD4, MRPS27, EI24, PLEKHA5, MBTPS1, HMMR, TK2, SLC25A24, CERS2, TRPS1, RAB1A

Column: pt4c00533_si_002.pdf-102-DARS
Genes (43): KIF2C, CSNK1D, RASSF7, PTPN18, TM9SF2, CDKN1B, ALDH16A1, GK, SAP30L, TRAPPC2L, MLF1, TCF25, COQ2, NUBPL, CHTF8, NAA20, ELOVL5, MIA3, ASB8, RNF220, FAM20B, ZNF587B, ZNG1A, SERPINB1, PPM1F, LIN9, RNF141, TOLLIP, ZNF589, STT3B, AIG1, ARL6IP5, CHST12, MRPL30, ATP9B, GPR108, IDE, LRPPRC, CACYBP, PNMT, CSNK1A1, XYLB, DOCK7

Column: pt4c00533_si_002.pdf-103-CSNK2A2
Genes (42): INTS11, SRP68, NDUFB5, HEPH, IFI27L1, FRG1, ELOVL6, SLC12A9, PTBP2, CNOT10, TRPM4, FBXO21, C2CD2, RNF130, ZMAT3, TMED3, MDM4, SDHAF1, MAD1L1, RMND1, GOLGB1, RPS8, PCCB, SNX11, COQ5, MCM6, HHEX, NOL7, PPP1R15A, ATP5PD, ATG10, TFR2, EMC4, ZNF706, PLAUR, MRPS18A, STX18, TOE1, PHF13, GINS3, CCNL2, ATG2B

Column: pt4c00533_si_002.pdf-104-OAZ1
Genes (44): RC3H2, RPN1, MED28, GYG1, GM2A, EXOC3, RPS23, MCCC1, GOLGA5, CDCA3, CHMP5, USF2, ARHGAP18, CTSH, TAP2, TOMM7, WIPF2, DAP3, PGPEP1, AGAP1, ANP32A, ACP1, C11orf58, MTPN, SPRYD7, TRDMT1, TRIM8, MAPK9, ARHGAP1, REEP4, SORBS1, AP1S1, ACAD9, TMEM135, SUMO2, WDR18, GMEB1, ERCC4, PIK3C3, CREB3L1, SMIM10, MED16, SPRING1, LMBRD1

Column: pt4c00533_si_002.pdf-105-C11orf95
Genes (44): RDH10, PARP4, PDRG1, LAMTOR3, ZNF7, ARPC3, LPIN2, TM2D3, SAT1, PSME2, HNRNPM, RNF7, SMC2, MSN, LMNB1, IL13RA1, DDX50, EEIG1, WDR37, ME2, MRPL40, PGD, RNMT, ZNF480, SPDL1, BOD1L1, ATG3, PEX1, GGH, ATP5MC2, PARP6, RAB31, SBDS, SCAMP4, CISD2, NAP1L1, PTEN, APOOL, ASIC4, NAMPT, CEP20, BCAS2, RETSAT, CPNE3
